Paper: PMC13502277
Gene lists read by software from the paper's tables and supplementary files (Rummagene). Names were converted to human gene symbols, whatever the organism studied; row order is not kept.

Column: ADVS-9999-e77223-s001.docx-0-Target; ADVS-13-e77223-s001.docx-0-Target
Genes (9): CD4 CD68 CD163 CD86 CD8A FOXP3 MRC1 PECAM1 PTPRC
